Paper: PMC6755983
Gene lists read by software from the paper's tables and supplementary files (Rummagene). Names were converted to human gene symbols, whatever the organism studied; row order is not kept.

Column: 41388_2019_779_MOESM1_ESM.docx-1-Table_S2_Validated_EMT_genes_1; 41388_2019_779_MOESM1_ESM.docx-2-Unnamed_5; 41388_2019_779_MOESM1_ESM.docx-6-Table_S7_List_of_gene-specific_primer_probe_sets_for_RT-qPCR
Caption: significant differences were found in cytotoxic (CD8) or memory T cell (CD45RO) content (Fig. **S1A, B**)  Supplementary materials
Genes (6): CDH1, CTNNB1, EPCAM, ESRP1, PERP, ZEB1

Column: 41388_2019_779_MOESM1_ESM.docx-2-Unnamed_10
Caption: significant differences were found in cytotoxic (CD8) or memory T cell (CD45RO) content (Fig. **S1A, B**)  Supplementary materials
Genes (6): CCL5, CD68, ESRP1, FLI1, FOXP3, PERP

Column: 41388_2019_Article_779.nxml--Symbol
Caption: profiling of normal pituitary and familial or sporadic growth hormone (GH)-secreting tumors (n = **1**)  Forty-seven known EMT-related genes in AIPpos somatotroph adenomasADAM17AKT3APCBRAFCDH1CDH2CLDN3CTNNB1EGFREPCAMESRP1ESRP2FGF13FGFR1FGFR2FGFR3FZD3FZD5FZD7GSK3BHGFHRASJAG2JAK1LEF1LOXMAP2K5MMP2MMP9NOTCH2PERPPIK3C2APIK3C3PIK3CBPIK3CGPSENENRELARRAS2SMAD2SMAD3TCF4TCF7L1TGFB2TWIST1WNT4WNT5AZEB1
Genes (47): ADAM17, AKT3, APC, BRAF, CDH1, CDH2, CLDN3, CTNNB1, EGFR, EPCAM, ESRP1, ESRP2, FGF13, FGFR1, FGFR2, FGFR3, FZD3, FZD5, FZD7, GSK3B, HGF, HRAS, JAG2, JAK1, LEF1, LOX, MAP2K5, MMP2, MMP9, NOTCH2, PERP, PIK3C2A, PIK3C3, PIK3CB, PIK3CG, PSENEN, RELA, RRAS2, SMAD2, SMAD3, TCF4, TCF7L1, TGFB2, TWIST1, WNT4, WNT5A, ZEB1
